Gene lists read by software from the paper's tables and supplementary files (Rummagene). Names were converted to human gene symbols, whatever the organism studied; row order is not kept.

Genes (162): CROCC BOK EMP1 FITM1 BDKRB2 ZNF428 XRCC3 KCNK6 S1PR1 COXFA4 ECI1 OR13A1 AADAT KLHDC4 PACS2 GNMT ADGRG3 RPAIN CRISPLD2 CLIP1 RPL13 ARL4D MCEMP1 GTF2IRD2 DUSP28 PDK4 TNFAIP6 SGF29 SLC24A3 OLFML3 NECAB3 BICD2 FHOD1 SPIRE2 CD44 ZNF20 TMEM116 PRSS8 LATS2 RASIP1 SEMA6B HYCC1 CD93 CCDC61 COL3A1 ADAMTS4 IKZF3 HSPA1L ADGRL4 ARL16 PTHLH ACSF3 SH3GLB2 ZFPM1 DPT ZNF711 SPMIP4 TEX22 CREG2 SVEP1 CD96 COL13A1 SPATA21 MVB12B RPP25L HLA-C FHL5 PARP10 ING1 LIAT1 CUZD1 TUSC1 KRT6B FAM229A SPAG8 UQCRQ ADGRE2 PTGFRN CD300LG SLC1A6 NDUFA3 ACP7 LYPD6 HINT2 HMOX1 VANGL1 RPL28 ZNF32 SBSN RRBP1 MYL5 SLC10A5 DPH7 SIVA1 RFX3 PRICKLE2 CORT LYRM9 ZNF580 CATSPERG ITPRIP ZNF709 IGF1 ACSS1 ZNF763 IDUA P2RY2 NUDT14 ME3 TRMT10B COX4I1 AHNAK LGI4 ERG ADAMTS16 COQ4 C1orf56 ABHD14A HIC1 GLI4 ZNF22 UPF3A METRNL BDKRB1 ANXA1 IPPK LRTOMT GATA3 ANKRD10 AQP9 DPM3 THYN1 IRF2BP1 BLOC1S1 MYADM GALNT6 TAF13 FXYD1 CMKLR2 TRIB3 SDS PLD1 PECAM1 DEGS1 MTSS1 ROBO4 PID1 STEAP4 SPHK1 MCM3 ADAMTS9 C14orf93 ITGAX ZNF620 MXD3 TOM1 RASGRP4 ZNF444 ARHGEF4 PPP1R3B FAM180A SLC11A1
Column: aging-13-203770-s004.xlsx-Table_S3-Supplementary_Table_3_Results_of_univariate_Cox_regression_analysis_in_the_TCGA_training_set; aging-13-203770-s003.xlsx-Table_S2-Supplementary_Table_2_Identification_of_candidate_164_genes
Caption: training set according to the results of univariate Cox regression analysis (P < 0.01; **Supplementary Table 3**)

Paper: PMC8714163
